Gene lists read by software from the paper's tables and supplementary files (Rummagene). Names were converted to human gene symbols, whatever the organism studied; row order is not kept.

Genes (6): FAM20A, POSTN, PTHLH, TGFBR2, TMEM119, WDR72
Column: 40510_2025_Article_581.nxml-Table_2-Pathogenesis

Paper: PMC12484453
